Paper: PMC10850883
Gene lists read by software from the paper's tables and supplementary files (Rummagene). Names were converted to human gene symbols, whatever the organism studied; row order is not kept.

Column: Table_4.xlsx-Sheet1-upperSymbol; Table_4.xlsx-Sheet1-Symbol; Table_5.xlsx-Sheet1-upperSymbol; Table_5.xlsx-Sheet1-Symbol; Table_6.xlsx-Sheet1-upperSymbol; and 1 more
Genes (703): ACACA, ACADL, ACADVL, ACAT2, ACSL3, ACSL4, ACSL6, ADH1A, ADORA2A, ADORA2B, AHR, AIFM1, AK4, AKT1, AKT2, AKT3, ALDH1A1, ALDH1A3, ALDH1B1, ALDH3A1, ALDH3B2, ALDOA, ALDOB, ALOX5, AMH, ANAPC4, ANGPT1, APH1A, APOB, APOC3, AQP1, AQP7, ARG1, ASB4, ATF4, ATM, ATP2A2, ATP6V1G3, ATP7A, ATR, B4GALT1, BAK1, BATF, BAX, BCL2, BCL2L1, BCL6, BID, BLK, BMP2, BMP8B, BPI, BRWD1, BST2, BTK, BTLA, BTRC, CACNB2, CACNB4, CALM1, CAMK2D, CARD11, CASP3, CASP8, CASP9, CBL, CBLB, CCL2, CCL20, CCL22, CCL3, CCL4, CCL5, CCNA1, CCNB1, CCNB3, CCNC, CCNT1, CCNT2, CCR1, CCR2, CCR5, CCR7, CD101, CD14, CD160, CD163, CD180, CD19, CD200R1, CD22, CD226, CD27, CD274, CD276, CD28, CD33, CD38, CD3D, CD3E, CD3G, CD4, CD40, CD40LG, CD48, CD5, CD6, CD68, CD69, CD70, CD72, CD79B, CD80, CD84, CD86, CD8A, CD8B, CD96, CDC14B, CDC16, CDC20, CDC25A, CDC42, CDH1, CDKN1C, CDKN2C, CDYL, CEACAM1, CEACAM3, CEBPB, CEBPD, CER1, CFLAR, CHEK1, CHRD, CHRDL1, CHUK, CIITA, CISH, CLCA1, CLCF1, CMKLR1, CNTF, CPA3, CPA4, CPT1C, CR2, CREB3L2, CREB5, CREBBP, CRLF1, CRLF2, CRTAM, CSF1, CSF1R, CSF2, CSF3, CSF3R, CTBP2, CTF1, CTLA4, CTSW, CUL1, CUL2, CXCL1, CXCL11, CXCL2, CXCL3, CXCL9, CXCR3, CXCR6, CYLD, CYP26A1, CYP26C1, CYP7A1, CYP8B1, DAPP1, DCN, DCTN6, DGKA, DGKZ, DHRS3, DIABLO, DLD, DLL3, DLL4, DNM1L, DNMT3A, DNMT3L, DRAP1, DTX4, DUSP1, DUSP9, DVL1, DYDC1, E2F1, E2F2, E2F5, ECHS1, EFNA1, EGF, EGFR, EHHADH, EIF4B, ELOVL2, ELOVL3, ELOVL4, ELOVL7, ENTPD1, ENTPD2, EOMES, EYA1, EYA4, FABP1, FABP4, FADD, FAS, FASLG, FBLL1, FBP2, FBXW4, FCER1G, FCGR1A, FCGR2B, FCRLB, FGA, FGF10, FGF18, FGF2, FGF22, FOS, FOXO1, FOXO3, FOXP3, FPR1, FUT4, FYN, FZD2, FZD7, GADD45A, GAPDHS, GATA3, GATA6, GBP2, GCKR, GDF6, GHR, GK, GLS, GLS2, GLUD1, GNAS, GNG12, GOT2, GRAP2, GRB10, GRB2, GREM2, GSK3B, GYS2, GZMA, GZMB, GZMK, GZMM, HADHB, HAVCR2, HCST, HDAC7, HDAC9, HDC, HECW2, HEY1, HEY2, HGF, HIPK1, HMGB1, HNF1A, HRAS, HSD11B1, HSPA5, ICAM1, ICOS, ICOSLG, ID2, IDO1, IDO2, IFIT1, IFNA1, IFNG, IFNK, IKZF1, IL10, IL10RA, IL10RB, IL11, IL12A, IL12B, IL12RB1, IL13, IL13RA1, IL15, IL16, IL17A, IL18, IL1A, IL1B, IL1R1, IL1R2, IL1RAPL1, IL1RN, IL2, IL21, IL21R, IL24, IL27RA, IL2RA, IL3, IL31, IL31RA, IL33R, IL36G, IL36R, IL4, IL5, IL6, IL6R, IL6ST, IL7, IL7R, IL9, IL9R, INPP5D, INPPL1, IRAK3, IRAK4, IRF2, IRF4, IRF8, IRS1, ITCH, ITGA10, ITGA6, ITGAE, ITGAL, ITGAV, ITGAX, ITGB3, ITGB8, ITPR1, ITPR2, JAG1, JAK1, JAK2, JAK3, JARID2, JUN, JUNB, JUND, KCNK2, KDM3A, KLF2, KLRB1, KLRC1, KLRD1, KLRG1, KLRK1, KRAS, LAG3, LAIR1, LAMP1, LAMTOR3, LCK, LCP2, LDHA, LDHAL6B, LEF1, LEFTY1, LEPR, LGALS9, LIF, LIFR, LILRA5, LILRA6, LPAR1, LPL, LRP6, LRRK2, LTBP1, LYN, MAGI2, MALT1, MAML3, MAP2K2, MAP3K13, MAP3K8, MAPK1, MAPK10, MAPK11, MAPK13, MAPK14, MAPK3, MAPK8, MAPK9, MBD3, MCL1, MCM5, MCM7, MIF, MMP14, MMP3, MMP9, MRAS, MS4A1, MS4A2, MS4A4A, MST1R, MX1, MX2, MYSM1, NAA50, NBEA, NCF4, NCOR2, NCR1, NFAT5, NFATC1, NFATC2, NFATC3, NFATC4, NFE2L2, NFIL3, NFKB1, NFKB2, NFKBIA, NFKBIB, NFKBIE, NKG7, NOS2, NOTCH2, NPEPPS, NPRL3, NR4A1, NRAS, NRL, NT5E, NTF3, NUP54, OAS2, OAS3, OAT, ORC2, ORC4, OSM, OSMR, PBX1, PBX3, PCK1, PCTP, PDCD1, PDCD1LG2, PDGFD, PDGFRA, PDGFRB, PDHB, PDK4, PECAM1, PGLYRP2, PGLYRP3, PHC3, PIAS1, PIAS2, PIK3AP1, PIK3CA, PIK3CB, PIK3CD, PIK3R1, PIK3R2, PIK3R3, PITX2, PKMYT1, PKN2, PLCG1, PLCG2, PLSCR1, PMEPA1, PML, PNOC, PPARG, PPARGC1A, PPM1A, PPM1F, PPP1CB, PPP2CA, PPP2CB, PPP2R1A, PPP2R1B, PPP2R5A, PPP2R5B, PPP2R5C, PPP2R5E, PPP3CA, PPP3CC, PPP3R1, PPT1, PRDM1, PRDM16, PRF1, PRKAA1, PRKAA2, PRKAG3, PRKCB, PRKCZ, PRKDC, PRL, PRLR, PSMA1, PSMA6, PSMB10, PSMB9, PSMC6, PSMD6, PTAFR, PTGER4, PTGR1, PTGS2, PTK2B, PTPN11, PTPN18, PTPN2, PTPN22, PTPN6, PTPN7, PTPRC, PTPRJ, PTPRK, PTPRS, PVRIG, PYCR1, PYCR2, RAC1, RAG1, RARA, RARB, RASGRF1, RASGRP1, RASGRP3, RBL2, RBX1, RELA, RELN, RGS16, RGS2, RHEB, RICTOR, RIMKLA, RNF213, ROCK1, RORA, RORC, RRAGC, RRAS, RSAD2, RXRG, S1PR1, SCN2A, SCP2, SEL1L, SELE, SELL, SEMA4D, SESN1, SESN2, SESN3, SF3B1, SFN, SFRP1, SFTPA1, SH2D1A, SHC4, SIGLEC1, SLAMF6, SLC2A12, SLC2A3, SLC2A6, SLC7A5, SLC8A1, SMAD2, SMAD3, SMAD4, SMAD9, SMARCA4, SMC3, SNAI2, SNW1, SOCS1, SOCS2, SOCS3, SOS1, SOS2, SP100, SPAG9, SPIB, ST3GAL6, STAG2, STAT1, STAT3, STAT4, STC1, STC2, STIM1, SUMO1, SYK, TAB2, TAF6L, TAPBP, TAX1BP1, TBK1, TBL1XR1, TBX21, TCF7, TCL1A, TDRD1, TELO2, TERT, TGFB1, TGFB2, TICAM1, TIGIT, TIMP1, TLE4, TLR1, TLR2, TLR7, TMED2, TNF, TNFAIP3, TNFRSF10B, TNFRSF14, TNFRSF17, TNFRSF18, TNFRSF1A, TNFRSF1B, TNFRSF4, TNFRSF9, TNFSF10, TNFSF18, TNFSF4, TNFSF9, TOX, TOX2, TOX3, TOX4, TPP2, TPSAB1, TPSB2, TRAF2, TRAT1, TREM2, TRIM2, TRIM29, TRIM33, TRIM35, TRIM36, TRIM46, TRIM9, TRPC1, TRPC6, TRPM7, TSLP, TTK, TUSC2, TWIST1, TYK2, TYROBP, UBE2D1, UBE2I, UCP1, UHRF1, ULBP1, USP15, USP16, VAV2, VAV3, VCAM1, VDAC1, VEGFA, VSIR, VTCN1, WNT11, WNT2, WNT3, WNT3A, WNT4, WNT6, XAF1, XCL1, XIAP, YES1, YWHAZ, YY1, ZAP70, ZBTB16, ZFP36L2
